Source: Rummagene, which extracts columns of genes from supplementary tables. Genes are given as human symbols even where the study used another organism, and not in the table's order.

Genes (32): ATG5, BAX, CALR, CASP1, CASP8, CD4, CD8A, CD8B, CXCR3, EIF2AK3, FOXP3, HMGB1, HSP90AA1, IFNA1, IFNB1, IFNG, IFNGR1, IL10, IL17A, IL17RA, IL1B, IL1R1, IL6, LY96, MYD88, NLRP3, P2RX7, PDIA3, PIK3CA, PRF1, TLR4, TNF
Column: Table1.xlsx-Sheet1-ENTPD1

Paper: PMC11872941
